Source: Rummagene, which extracts columns of genes from supplementary tables. Genes are given as human symbols even where the study used another organism, and not in the table's order.

Genes (90): ACP3 ADAM17 ADCY1 ADK AKR1B1 ALAD ALB ANG APCS APOA2 AR ARF1 ATOX1 ATP1A1 BCHE BLVRB CA2 CCL5 CDC42 CHIT1 CMA1 CTSB CTSF CTSS CYP2C9 EPHX2 ESR1 F2 FECH GBA1 GM2A GSK3B GSR HINT1 HK1 HMGCR IGF1 IGF1R IKBKB IL2 INSR JAK2 JUN KIT LYZ MAOB MAP2K1 MAPK1 MAPK12 MAPK14 MAPK8 MIF MMP1 MMP2 MMP8 MMP9 NOS2 NR1H2 NR3C1 OPRK1 PDE5A PDPK1 PKLR PPARA PPARG PRKACA PRKCA PRKCB PRKCD PRKCE PRKCG PRKCH PRKCQ PTGS2 PTPN11 REN RHOA SELE SELP SHMT1 SRC STS TERT TLR9 TRPV1 TRPV4 TTPA TTR VDR YARS1
Column: 3734861.f1.docx-0-Targets
Caption: Table S1: intersection target proteins of escin and NP. Table S2: the top 20 KEGG pathways. Figure S1: root mean square float (RMSF)-protein plots during of molecular dynamics simulation. (a) The RMSF of escin-PTGS2. (b) The RMSF of escin-SRC. (c) The RMSF of escin-MMP9. (d) The RMSF of escin-MAPK1. The plots display time (ns) on the x-axis and the RMSF (nm) on the y-axis. Figure S2: the radius of the protein complex's gyration (Rg). (a) Escin-PTGS2. (b) Escin-SRC. (c) Escin-MMP9. (d) Escin-MAPK1. The plots display time (ns) on the x-axis and the Rg (nm) on the y-axis  Click here for additional data file

Genes (10): ALB IGF1 IL2 JUN MAPK1 MMP9 PPARG PTGS2 RHOA SRC
Column: ECAM2023-3734861.nxml--Gene_name
Caption: RHOA, MAPK1, PPARG, and IL2 were the key targets for the efficacy of escin (**Table 1**)  Key targets of escin against NPALBSRCJUNMMP9IGF1PTGS2RHOAMAPK1PPARGIL2

Paper: PMC10593550
